Gene lists read by software from the paper's tables and supplementary files (Rummagene). Names were converted to human gene symbols, whatever the organism studied; row order is not kept.

Genes (25): MGST1 APOD ALDH1A3 CD44 PCSK5 DERA MYL6B ATP8B3 OGDHL GPER1 RAPH1 DKK1 PODXL2 IRS2 VANGL2 BCL11A AKAP13 PLEKHB1 MSX2 GPBAR1 SLC47A1 MYB GJA4 NPAS3 SDK2
Column: 12916_2023_3166_MOESM1_ESM.docx-1-Genes
Caption: of Turku with the gene expression data available from the Gene expression omnibus (GEO) GSE**1**  Additional file 1: Table S1. Hormonal treatment taken by the women within 3 months prior to surgery. Table S2. Top 30 genes (from total of 142 following Bonferroni correction p<3.54x10-06) that were significantly different between proliferative and secretory phases of samples obtained from patient endometrium. Table S3. Genes that were significantly differentially expressed (following Bonferroni correction p<3.41x10-06) between proliferative and medicated samples obtained from patient endometrium. Table S4. Genes that were significantly different (following FDR correction) between secretory and medicated samples obtained from patient endometrium. Table S5. Top 50 genes that were significantly differently expressed (following FDR correction) between DIE and SUP samples. Table S6. Top 50 genes that were significantly differently expressed (following Bonferroni and FDR correction) between OMA and SUP samples. Table S7. Top 50 genes that were significantly differently expressed (following Bonferroni and FDR correction) between OMA and DIE samples. Table S8. Top 100 genes that were significantly (nominal p<0.05) different between medicated and non-medicated samples in OMA. Table S9. Top 100 genes that were significantly (nominal p<0.05)) different between medicated and non-medicated samples in SUP. Table S10. Top 100 genes that were significantly (nominal p<0.05)) different between medicated and non-medicated samples in DIE

Genes (5): RARB OTUB2 STOM FAM86B1 FAM107A
Column: 12916_2023_3166_MOESM1_ESM.docx-2-Genes

Genes (62): BICDL1 DDI2 LTBP3 SERPINB6 PMM2 VNN1 COMMD6 DLG4 CAMK2N1 MMAA BCL11A SYT11 EXOC4 SPTLC3 ASPN NAB2 FCGBP SAT2 TMEM50A FLNC DNAJC18 PCGF2 MVB12B SYNGR1 EFNB1 PBX2 CD74 RARB L3MBTL3 KRABD3 SH3GLB1 CACNA1H MTHFS SPEG DDT ARAP3 CLIC6 CROCC ACOT4 CAMK1D KRT18 DCTPP1 ZCCHC12 GINS3 SLC22A17 ETNK2 TMEM47 THRA TC2N KLHL5 MAPKAP1 JAM3 MGST1 PDE8B GOLIM4 BTBD6 PHF2 ITM2C STARD10 WNT7A RANGRF HERC5
Column: 12916_2023_3166_MOESM1_ESM.docx-3-Genes

Genes (45): ADAR CAMK2N1 IMP3 UBE2L6 SSC4D TUT1 CACNB2 POPDC2 CUL7 HOXC8 TLCD5 SUSD3 TK2 CALD1 WFDC1 PDE6B SYNM ZNF467 CORO2B TAF5L ZNF142 EFNB3 CAD CALHM2 ZKSCAN4 RTN4R SOWAHC CCDC8 PURB CYB561A3 CDC37L1 PARS2 ISCA2 GJC1 CYCS VAV1 DNAJA4 HOXC6 DBP ASXL1 TMEM42 BTN3A3 COQ10B SH2D3C ZNF792
Column: 12916_2023_3166_MOESM1_ESM.docx-4-Genes

Genes (43): MAG HSD11B1 ITGB4 SCARA3 PLPP1 WNK3 SEMA5A DRC9 SIPA1L2 CAMK1G TRIM24 PODXL PGM1 BAIAP2 RWDD4 NEFH CKAP5 ITPK1 HOXA5 NR5A1 AQP11 P3H2 RSPO3 HOXB2 UBXN8 FBLN2 EBF3 ST3GAL4 ALDH1A2 COLEC11 PLVAP ING2 FHL2 TSLIG3A SERPINE2 TSHZ1 PDE4A MSH6 CTNNAL1 CRIP1 CD9 CYP11A1 KCTD14
Column: 12916_2023_3166_MOESM1_ESM.docx-5-Genes

Genes (44): PCED1B CPS1 NSG1 ZMYM3 FNDC4 ITPK1 ZNF436 RPP25 SFRP2 TSLIG3A ITGB4 ASAP3 AMMECR1 PLVAP CAMK1G CYP11A1 PNMA3 TSHZ1 SCARB1 UBXN8 ARHGAP25 TACC2 SOX8 ELK1 DNAJC15 TYRO3 MAG NEFH AQP11 TRIM24 PEG3 CKAP5 CD9 PLPP1 TNC SORT1 SLC8B1 SERPINE2 SLC9A5 PGM1 NR5A1 COLEC11 MSH6 NAT9
Column: 12916_2023_3166_MOESM1_ESM.docx-6-Genes

Genes (82): ISOC1 ITPR3 ELF2 STXBP4 SPATA13 COMMD10 PTPRA DDAH1 MTCH2 USP48 MFAP3 PIGP ALG14 WLS IFT52 ZNF283 REPS1 HPD NRIP2 ACTRT3 RGS12 FOXC1 ANAPC10 ABCC4 RRAGD EID1 ISCA1 PWWP2B KDM2B RIPOR1 SLC12A7 WDR41 ROR1 EPB41 FBXL5 HMG20A WHAMM DNAJC19 POPDC2 GBP1 MBP PRTFDC1 CDK11A NPDC1 SULT1A3 MORN2 IFT56 VBP1 LSM3 GLIPR1 TMEM237 DTX2 UBE2D2 PEX11B FBXO22 MOB4 MSI2 RPL37A FARS2 COPS4 SLC36A4 ZNF207 RPRD1A CGNL1 SF3B6 PGRMC1 RANBP6 MED20 HYLS1 ATPAF1 TMEM168 MRPL40 BPNT2 RDH14 MSANTD4 FASTKD3 SGCD NME7 KLHL9 PXYLP1 COPS8 TWSG1
Column: 12916_2023_3166_MOESM1_ESM.docx-7-Genes

Genes (85): ADAMTS2 FBXO42 AXIN2 LAS1L RUFY1 RIMBP2 APOBEC3F PPFIBP2 ZCCHC8 CAB39L CRYL1 PCBP3 TIMP3 TSKU FXYD1 RFLNB ZNF250 SEMA3B ARL4A ABHD5 KDM3B VPS37D AADACL4 AFF1 RPRM LGALSL TOP1 ZZEF1 RTN4R CCDC24 NNAT KIAA1958 ATP6V1E2 NFE2L1 APOO FUBP1 CHST3 SEPHS2 PPM1B COPS8 UCHL1 UVSSA NR2F1 HSD11B1 PKIB RPL26 CGNL1 MMP25 FLCN DHRS12 PLCB1 CRLF1 MRPL39 NUTF2 REXO4 WDR6 SRRM1 SIDT2 GPR162 DNAJC4 CFAP263 REN IFT88 INPP4B SNAP91 S100A8 CDK5RAP1 WDR91 MT1G KCTD14 NFX1 ING1 PEX5 KL PRG2 CDKN2D PDCD5 TRRAP RNF213 RORA SYNRG ANPEP GSTO2 IGFBP4 TAPBPL
Column: 12916_2023_3166_MOESM1_ESM.docx-8-Genes

Genes (76): FAM117B CYRIA LYAR ERICH1 PID1 ANXA11 ABCC5 VARS2 ENPEP FOXO1 STXBP1 MKRN1 EXOC7 ATG13 UBAP2 PIDD1 ITGA3 CXXC1 SENP5 RSRC1 CLEC16A PHF19 TBCD SCCPDH PPP1R13B LGALS1 SLC16A5 NEK8 ATP5MK YWHAG AHCTF1 SMAD9 CDK11A USP48 WDR18 FKBP5 COPS8 PPFIBP2 PNPLA8 SNAPC4 CITED2 EFNA1 VENTX EGLN1 BMF ANKZF1 PLCL1 CDRT4 RETREG3 TRPC4 LONRF2 UVSSA ACVR2B SLC2A4RG MSL3 AKAP8L TWIST2 BTG3 PHLDB3 C5AR1 AGO3 HYDIN RAD9A FADS1 PTCH1 SFRP2 SPTLC1 IFT172 LSS ZNF69 CEL TDG SON COMMD5 CPS1 MAMDC2
Column: 12916_2023_3166_MOESM1_ESM.docx-9-Genes

Paper: PMC10666321
